Source: Rummagene, which extracts columns of genes from supplementary tables. Genes are given as human symbols even where the study used another organism, and not in the table's order.

Genes (230): AIRE, ALX3, AR, ARID5B, ARX, ATF2, ATF3, ATF5, BACH1, BARX2, BCL6, BHLHE40, BPTF, BRF1, CDX1, CDX2, CEBPA, CEBPB, CEBPG, CNOT3, CREB1, CTCF, DEAF1, DLX1, DLX2, E2F1, EGR1, EGR2, ELF2, ELF5, EMX2, EN1, EN2, EP300, ERG, ESR1, ESRRA, ESRRB, EVX1, FOS, FOXA1, FOXA3, FOXC1, FOXD1, FOXF1, FOXF2, FOXI1, FOXJ1, FOXL1, FOXM1, FOXO1, FOXO4, FOXP1, GATA1, GFI1, GFI1B, GLI1, GLI2, GLI3, GSX2, HIC1, HIF1A, HMBOX1, HMGA1, HMGA2, HMX1, HMX3, HNF1A, HNF4A, HOXA1, HOXA10, HOXA4, HOXA5, HOXA6, HOXA9, HOXB13, HOXB3, HOXB4, HOXB5, HOXB8, HOXB9, HOXC11, HOXC4, HOXC5, HOXC8, HOXC9, HOXD1, HSF1, HSF2, IKZF1, IRF1, IRF2, IRF8, IRX4, IRX6, KLF11, KLF4, LHX2, LMO2, LMX1A, LMX1B, MAF, MAZ, MECOM, MECP2, MEF2A, MEOX1, MNX1, MSX1, MSX2, MTERF1, MTF1, MYB, MYC, MYCN, MZF1, NEUROD1, NFE2, NFE2L1, NFE2L2, NFIC, NFKB1, NFYB, NHLH1, NKX2-5, NKX3-1, NKX3-2, NKX6-1, NR0B1, NR1H3, NR1H4, NR2F1, NR2F2, NR2F6, NR3C1, NR5A2, NR6A1, ONECUT2, OTX1, OTX2, PATZ1, PAX2, PAX4, PAX5, PAX6, PAX8, PGR, PHOX2A, PHOX2B, PITX3, PKNOX1, PKNOX2, PLAG1, POLR3A, POU1F1, POU2F1, POU2F2, POU3F1, POU3F2, POU3F3, POU3F4, POU4F3, POU5F1, POU6F1, PPARA, PPARG, PRDM1, PROP1, PRRX1, RELA, REST, RFX1, RREB1, RUNX1, RXRA, SATB1, SIX2, SMAD1, SMAD4, SOX2, SOX9, SP2, SP3, SP4, SPI1, SPZ1, SREBF1, SREBF2, SRF, SRY, STAT1, STAT3, STAT4, STAT5A, STAT5B, TAL1, TBX18, TBX22, TBX5, TBXT, TCF3, TFAP2A, TFAP2C, TFAP4, TFCP2, TFCP2L1, TGIF1, TGIF2, THRA, TOPORS, TP63, TRIM28, USF1, VDR, VSX1, WT1, XBP1, YY1, ZBTB14, ZBTB16, ZBTB7B, ZEB1, ZIC3, ZNF143, ZNF148, ZNF219, ZNF263, ZNF350, ZNF423, ZNF589
Column: 12885_2016_2128_MOESM2_ESM.xls-Table_1-ENSG

Genes (229): AIRE, ALX3, AR, ARID5B, ARX, ATF2, ATF3, ATF5, BACH1, BARX2, BCL6, BHLHE40, BPTF, BRF1, CDX1, CDX2, CEBPA, CEBPB, CEBPG, CNOT3, CREB1, CTCF, DEAF1, DLX1, DLX2, E4F1, EGR1, ELF2, ELF5, EMX2, EN1, EN2, EP300, ERG, ESR1, ESRRA, ESRRB, FOS, FOXA1, FOXA3, FOXC1, FOXD1, FOXF1, FOXF2, FOXI1, FOXJ1, FOXL1, FOXM1, FOXO1, FOXO4, FOXP1, GATA1, GFI1, GFI1B, GLI1, GLI2, GLI3, HIC1, HIF1A, HMBOX1, HMGA1, HMGA2, HMX1, HMX3, HNF1A, HNF4A, HOXA1, HOXA10, HOXA2, HOXA4, HOXA5, HOXA9, HOXB13, HOXB3, HOXB4, HOXB5, HOXB9, HOXC11, HOXC5, HOXC8, HOXC9, HOXD1, HOXD3, HSF1, IKZF1, IKZF2, IRF1, IRF8, IRX4, IRX6, KLF11, KLF4, LMO2, LMX1A, LMX1B, MAF, MAZ, MECOM, MEF2A, MEOX1, MNX1, MSX2, MTERF1, MTF1, MYB, MYC, MZF1, NEUROD1, NFE2, NFE2L1, NFE2L2, NFIC, NFIL3, NFKB1, NFYB, NHLH1, NKX2-5, NKX3-1, NKX3-2, NKX6-1, NR0B1, NR1H3, NR1H4, NR2C2, NR2F1, NR2F2, NR2F6, NR3C1, NR5A2, NR6A1, OTX1, OTX2, PATZ1, PAX2, PAX4, PAX5, PAX6, PAX8, PGR, PHOX2A, PHOX2B, PITX3, PKNOX1, PKNOX2, PLAG1, POLR3A, POU1F1, POU2F1, POU2F2, POU3F1, POU3F2, POU3F3, POU3F4, POU4F3, POU5F1, POU6F1, PPARA, PPARG, PRDM1, PROP1, PRRX1, RARB, REL, RELA, REST, RFX1, RFX2, RORA, RREB1, RUNX1, RXRA, SATB1, SHOX2, SIX2, SMAD1, SMAD4, SOX2, SOX9, SP2, SP3, SP4, SPI1, SPZ1, SREBF1, SREBF2, SRF, STAT1, STAT3, STAT4, STAT5A, STAT5B, TAL1, TBP, TBX18, TBX22, TBX5, TBXT, TCF3, TEF, TFAP2A, TFAP2C, TFAP4, TFCP2, TFCP2L1, TGIF1, TGIF2, THRA, TOPORS, TP63, TRIM28, USF1, VDR, VSX1, WT1, XBP1, YY1, ZBTB14, ZBTB16, ZBTB7B, ZEB1, ZIC1, ZIC3, ZNF143, ZNF148, ZNF219, ZNF263, ZNF350, ZNF423, ZNF589
Column: 12885_2016_2128_MOESM2_ESM.xls-Table_2-ENSG

Genes (229): AIRE, ALX3, AR, ARID5B, ARX, ATF2, ATF3, ATF5, BACH1, BARX2, BCL6, BHLHE40, BPTF, BRF1, CDX1, CDX2, CEBPA, CEBPB, CEBPG, CNOT3, CREB1, CRX, CTCF, DEAF1, DLX1, DLX5, EGR1, EGR3, ELF2, ELF5, EMX2, EN1, EN2, EP300, ERG, ESR1, ESRRA, ESRRB, FOS, FOXA1, FOXA3, FOXC1, FOXD1, FOXF1, FOXF2, FOXJ1, FOXL1, FOXM1, FOXO1, FOXO4, FOXP1, GATA1, GFI1, GFI1B, GLI1, GLI2, GLI3, GSX2, HIC1, HIF1A, HMBOX1, HMGA1, HMX1, HMX3, HNF1A, HNF4A, HOXA1, HOXA10, HOXA2, HOXA4, HOXA5, HOXA6, HOXA9, HOXB13, HOXB3, HOXB4, HOXB5, HOXB6, HOXB8, HOXB9, HOXC11, HOXC5, HOXC8, HOXC9, HOXD1, HOXD3, HSF1, HSF2, IKZF1, IKZF2, IRF1, IRF2, IRF7, IRF8, IRX4, IRX6, KLF11, KLF4, LMO2, LMX1A, LMX1B, MAF, MAZ, MECOM, MEF2A, MEOX1, MNX1, MTERF1, MTF1, MYB, MYC, MZF1, NEUROD1, NFE2, NFE2L1, NFE2L2, NFIC, NFKB1, NFYB, NHLH1, NKX2-5, NKX3-1, NKX3-2, NKX6-1, NR0B1, NR1H3, NR2C2, NR2F1, NR2F2, NR2F6, NR3C1, NR5A2, NR6A1, ONECUT2, OTX1, OTX2, PATZ1, PAX2, PAX4, PAX5, PAX6, PAX8, PGR, PHOX2A, PHOX2B, PITX3, PKNOX1, PKNOX2, PLAG1, POLR3A, POU1F1, POU2F1, POU2F2, POU3F1, POU3F2, POU3F3, POU3F4, POU4F3, POU5F1, POU6F1, PPARA, PPARG, PRDM1, PROP1, PRRX1, RARB, RELA, REST, RFX1, RREB1, RUNX1, RXRA, SATB1, SIX2, SMAD1, SMAD4, SOX2, SOX9, SP2, SP3, SP4, SPI1, SPZ1, SREBF1, SREBF2, SRF, SRY, STAT1, STAT3, STAT4, STAT5A, STAT5B, TAL1, TBP, TBX18, TBX22, TBX5, TBXT, TCF3, TFAP2A, TFAP2C, TFAP4, TFCP2, TFCP2L1, TGIF1, TGIF2, THRA, TOPORS, TP63, TRIM28, USF1, VDR, VSX1, WT1, XBP1, YY1, ZBTB14, ZBTB16, ZBTB18, ZBTB7B, ZEB1, ZIC3, ZNF143, ZNF148, ZNF219, ZNF263, ZNF350, ZNF423, ZNF589
Column: 12885_2016_2128_MOESM2_ESM.xls-Table_3-ENSG

Genes (135): APBB1, ARID4B, ASH2L, ASXL1, ATF2, ATM, BAZ1B, BPTF, BRD2, CDK2, CDKN2A, CENPW, CHD3, CHD4, CHD7, CHD9, CHEK1, CREBBP, CTCFL, DEK, DNMT1, DNMT3A, DNMT3B, DPPA3, DR1, EED, ELK4, EP300, ESR1, EYA1, EYA2, EZH2, FOXA1, FOXA3, FOXP3, FSHR, GTF3C4, H2BC1, H4C11, H4C13, H4C4, H4C8, H4C9, HCFC1, HDAC1, HDAC2, HDAC3, HDAC4, HDAC5, HDAC7, HDAC8, HDAC9, HMGA1, HMGA2, HNF1A, IKZF1, IRF4, JAK2, JMJD1C, KAT2A, KAT2B, KDM5A, KLF1, KMT2D, KMT2E, KMT5B, L3MBTL4, LEF1, MAP3K7, MBIP, MECP2, MED24, MEN1, MT3, MTF2, MYB, MYC, MYOD1, NCOA1, NCOA3, NCOR1, NPM1, NR3C1, OGA, OGT, PADI4, PAX7, PBRM1, PHF8, PKN1, PRKAA1, PRKAA2, PRKCB, RAG1, RAG2, RB1, RBBP4, RBBP5, REST, RSF1, RUVBL1, RUVBL2, RYBP, SATB2, SCMH1, SETDB1, SIRT1, SKP1, SMARCA1, SMARCA2, SMARCA4, SMARCA5, SMARCB1, SMARCD1, SMARCD3, SMARCE1, SOX9, SUDS3, SUV39H1, SUZ12, TADA3, TAF1L, TBL1XR1, TCF3, TDG, TET1, TET2, TET3, TLK2, TOP1, TRRAP, UBN1, USP3, WAC, ZMYND11
Column: 12885_2016_2128_MOESM2_ESM.xls-Table_5-Associated_Gene_Name

Paper: PMC4750190
